Gene lists read by software from the paper's tables and supplementary files (Rummagene). Names were converted to human gene symbols, whatever the organism studied; row order is not kept.

Genes (41): ADCY5, AMT, C2CD4B, CDKAL1, CRY2, DPYSL5, FADS1, FOXA2, FTO, G6PC2, GCK, GCKR, GIPR, GLIS3, GRB10, GRB14, HIP1, IGF1, IGF2BP2, IRS1, KL, LYPLAL1, MADD, MAP3K19, MTNR1B, OR4S1, P2RX2, PCSK1, PDGFC, PDX1, PEPD, PPP1R3B, RREB1, RSPO3, SLC2A2, SLC30A8, TCF7L2, TET2, TOP1, WARS1, ZBED3
Column: pone.0121553.s016.docx-0-Nearest_gene
Caption: higher fasting blood glucose levels and 14 SNPs associated with higher fasting insulin levels (**S1 Table**)  Investigated genetic markers.Single nucleotide polymorphisms (SNPs) previously associated with fasting glucose were used to calculate the fasting glucose genetic risk score (GRS); SNPs previously associated with fasting insulin were used to calculated the fasting insulin GRS. For each SNP, an effect allele, which raises fasting glucose or fasting insulin, is provided.(DOCX)  Click here for additional data file

Paper: PMC4374872
